Paper: PMC11987612
Gene lists read by software from the paper's tables and supplementary files (Rummagene). Names were converted to human gene symbols, whatever the organism studied; row order is not kept.

Column: main.nxml-Table_2-Gene
Genes (7): TJP1 IL6 CDK1 LGR5 BCL2 MYC GAPDH
